Gene lists read by software from the paper's tables and supplementary files (Rummagene). Names were converted to human gene symbols, whatever the organism studied; row order is not kept.

Genes (5): IDO1, SLC1A5, PHGDH, SLC7A11, GLS
Column: 12276_2020_Article_375.nxml--Enzyme_transporter
Caption: of work has demonstrated the diverse and important roles of amino acids in cancer metabolism30,**1**  Select agents targeting amino acid metabolism that are developed, in trials or in the clinic, for the treatment of cancerIDO1IDO and TDOGLSASCT2xCTPHGDHGOT/ASTLAT1

Paper: PMC7000687
